Paper: PMC11393605
Source: Rummagene, which extracts columns of genes from supplementary tables. Genes are given as human symbols even where the study used another organism, and not in the table's order.

Column: main.nxml-Table_2-Associated_gene; mmc1.docx-3-Associated_gene
Genes (9): ACE APP BLTP3A DDAH1 MAP2K5 NDUFA12 NECTIN2 NME9 ZNF652

Column: mmc1.docx-4-Associated_gene
Genes (8): ACE APP BLTP3A MAP2K5 NDUFA12 NECTIN2 NME9 ZNF652
